Paper: PMC9230077
Source: Rummagene, which extracts columns of genes from supplementary tables. Genes are given as human symbols even where the study used another organism, and not in the table's order.

Column: NIHMS1812261-supplement-3.xlsx-RT-PCR_primers-Supplemental_Table_2_Real-time_RT-PCR_qPCR_primers_related_to_STAR_Methods_section
Caption: ABI 7500 Fast machine with gene- or virus-specific primers. All primers are listed in **Table S2**
Genes (16): GAPDH, IFI44, IFIT1, IFITM1, IFITM2, IFITM3, IFNA1, IFNA2, IFNB1, IFNG, IFNL1, IFNL3, MX1, OAS1, OASL, RSAD2
